Source: Rummagene, which extracts columns of genes from supplementary tables. Genes are given as human symbols even where the study used another organism, and not in the table's order.

Genes (26): ATM, ATR, ATRX, BARD1, BLM, BRCA2, BRIP1, EPC2, ERCC4, FANCA, MLH1, MSH2, MSH3, MSH6, MTOR, PMS2, RAD21, RAD21L1, RAD50, RAD51C, SMARCB1, SMC1A, TP53, TP53BP1, XRCC2, XRCC3
Column: MOL2-13-681.nxml--Gene
Caption: Acquisition of mutations is a critical step for tumor development (Hanahan and Weinberg, 20**1**)  Missense, truncating, and frameshift mutations (putative driver) in DNA damage response and repair genes identified in 528 colorectal cancer cases reported in The Cancer Genome Atlas Colon Adenocarcinoma (COAD) and Rectal Adenocarcinoma (READ) PanCancer Atlas datasets (Liu et al., 2018). Asterisk (*) indicates methylation data acquired from the TCGA‐COADREAD Provisional datasetTRP53ATMBRCA2TP53BP1MSH6ATRMTORSMARCB1ATRXBARD1BLMMSH3BRIP1FANCARAD50EPC2ERCC4MLH137 (10.3)*MSH2PMS2RAD21RAD21L1RAD51CSMC1AXRCC2XRCC3

Paper: PMC6441925
